Source: Rummagene, which extracts columns of genes from supplementary tables. Genes are given as human symbols even where the study used another organism, and not in the table's order.

Genes (7): CCNE1 EGFR H2AX MAPK3 MYC RB1 TP53
Column: fcell-09-768510.nxml--Molecule
Caption: epidermal growth factor receptor and MAPK3: mitogen-activated protein kinase 3 associated with telomere function (**Table 1**)  Transcription regulators activated in sperm after antioxidant therapyMYCCCNE1MAPK3TP53RB1H2AXEGFR

Paper: PMC8542908
